Gene lists read by software from the paper's tables and supplementary files (Rummagene). Names were converted to human gene symbols, whatever the organism studied; row order is not kept.

Genes (6): C2, C3, C4A, C5, C6, C7
Column: v1.xml-Table_5-ID

Paper: PMC13705631
